Paper: PMC12054220 (part 2 of 2)
Source: Rummagene, which extracts columns of genes from supplementary tables. Genes are given as human symbols even where the study used another organism, and not in the table's order.

Column: 40164_2025_659_MOESM5_ESM.xlsx-Tmp_export_tabular-Name
Genes (988): AADACL3, AANAT, ABCA5, ABCC2, ABCD2, ABHD18, ABHD2, ABI2, ACAA2, ACAN, ACER3, ACOXL, ACP1, ACSBG2, ACTB, ACTR10, ADAM10, ADAM12, ADAM8, ADAMTS4, ADAMTSL3, ADAP2, ADGB, ADGRA2, ADGRB1, ADGRL1, ADRA1A, ADRA1D, AGBL1, AGO3, AHCTF1, AHDC1, AHI1, AKAP12, AKAP9, AKR1C1, AKR1C3, ALDH6A1, ALG1, ALG10B, ALG14, AMER3, AMZ1, ANK3, ANKFN1, ANKRD26, ANO6, ANOS1, ANTXR2, AOPEP, APAF1, APCDD1, APH1B, APOOL, AQP12A, ARB2A, ARF6, ARHGAP27, ARHGAP39, ARHGEF15, ARHGEF17, ARHGEF6, ARID3A, ARLN, ARMC8, ARMCX3, ARPP19, ARRDC1, ARSD, ARSJ, ASXL3, ATF6, ATL2, ATM, ATN1, ATP10A, ATXN7L2, ATXN7L3, AUTS2, BACH2, BAIAP2, BBS2, BCAT1, BCDIN3D, BCKDK, BCL11A, BCO1, BID, BLCAP, BLTP3B, BMP15, BNC2, BPIFB6, BPTF, BRD2, BRD4, BRINP3, BTNL2, BTNL9, C10orf67, C17orf107, C1QTNF7, C1orf56, C2CD2L, C2orf15, C8orf34, C9orf72, CABP7, CACNA1D, CACNA1H, CACNA1S, CACNB1, CACNG2, CACNG3, CADM1, CALM1, CALML4, CAMK2B, CAMKK2, CAND1, CANX, CAP1, CAPN3, CASKIN1, CASZ1, CBARP, CCDC141, CCDC18, CCDC181, CCDC25, CCDC93, CCL5, CCNA2, CCNT1, CCSER1, CD300E, CD33, CD34, CD47, CD59, CD99L2, CDH11, CDH18, CDH20, CDH26, CDH7, CDH8, CDK12, CDK5RAP2, CDKL4, CDS2, CEACAM20, CEBPD, CEBPZOS, CELF4, CELF5, CEP170, CEP350, CEP41, CFAP119, CFAP54, CFAP65, CFL2, CFLAR, CFTR, CHD1, CHL1, CHLSN, CHN2, CHRM3, CHRNE, CHST12, CIBAR1, CILP, CIMIP2A, CKAP4, CLDN14, CLEC3A, CLPTM1L, CLSPN, CMC1, CMIP, CNOT12, CNP, CNR1, CNST, CNTF, CNTNAP5, CNTRL, COL19A1, COL27A1, COL2A1, COL3A1, COL4A2, COL4A6, COL6A6, COL8A1, COL9A1, COLQ, COPS7B, CORO2A, COXFA4, CPEB1, CPED1, CPM, CPOX, CPQ, CPSF7, CREB3L2, CREBZF, CRK, CRLS1, CRTAP, CSDE1, CSMD1, CSNK1E, CSRNP2, CTC1, CTCFL, CTH, CTNNBL1, CTU1, CUZD1, CXCL14, CYFIP1, CYP27C1, CYP4F12, CYRIA, DCAF10, DCAF15, DCLK1, DCP2, DENND5B, DGKB, DHFR, DHX33, DIP2C, DIS3, DLC1, DLEC1, DLEU7, DLGAP2, DLX3, DMRTB1, DNAAF5, DNAI1, DNAI3, DNAJC13, DNASE1, DPYS, DSP, DST, DUSP10, DUSP2, DUSP4, DYDC1, DYM, DYNC2H1, E2F2, EBF1, ECH1, ECT2, EIF5A2, ELAVL3, ELAVL4, ELMOD3, ELOVL5, EMG1, EML5, EMP2, EMX2, EN1, ENPP3, ENPP4, EPB41L4A, EPB41L5, EPHA6, EPM2AIP1, EPOR, ERBB3, ERP44, EVI5, EXOC2, EXOC4, EXOSC6, EYS, F2R, FAM120A, FAM120AOS, FAM120B, FAM13A, FAM184B, FAM186A, FAM20A, FAM222A, FAM78B, FANCA, FANCM, FAT3, FBLN7, FBN1, FBXL17, FBXL18, FBXL22, FBXO33, FBXO40, FEM1A, FGF12, FHOD3, FIGNL2, FLRT2, FMNL3, FNDC9, FOLR2, FOXI2, FOXN2, FOXN3, FOXP1, FOXP2, FRMD1, FRMPD3, FRS2, FSHR, FYB2, FZD10, GABBR2, GABPB2, GABRA5, GABRB1, GALNT15, GALNT7, GAS1, GAS7, GATAD2A, GCA, GCSAM, GDF11, GID4, GJA5, GLIPR1, GLRX2, GLUL, GNAQ, GNB5, GNRH1, GOLGA3, GOLGA4, GORAB, GPM6A, GPR107, GPR158, GPR176, GPR19, GPR32, GPR37, GPR82, GPR85, GREB1L, GREM1, GREM2, GRHPR, GRID2, GRK3, GRM3, GTF2IRD1, HAAO, HAPLN1, HCFC2, HDAC9, HDX, HEATR5A, HEBP2, HECW2, HEPN1, HEXIM2, HIPK2, HIRIP3, HIVEP2, HK2, HLA-F, HLCS, HMBS, HMGB3, HMGCS1, HOMEZ, HOOK3, HOXD8, HS3ST1, HSD17B11, HSPA4L, HTR1E, HTR5A, HTRA3, HUWE1, HYDIN, IDI1, IFFO1, IFIT5, IFRD2, IGF1, IGF2, IGF2BP1, IGF2BP2, IGHMBP2, IKZF2, IL17REL, IL23A, IMMP2L, INHBA, INPP5F, INTS4, INTS6L, IRF1, IRF2BPL, IRS2, ISYNA1, ITGA1, ITIH6, ITPR1, ITPR3, JADE1, KAT5, KAT6B, KBTBD6, KCNC1, KCNH5, KCNJ3, KCNJ5, KCNMA1, KCNN2, KDELR2, KDM2A, KIAA0513, KIAA0930, KIAA1143, KIAA1958, KIF1A, KIF3B, KIRREL1, KLB, KLHL29, KLK1, KLRD1, KNDC1, KNL1, KPNA2, KRABD5, KRI1, KRT15, KRT75, LARP4B, LCMT2, LCN1, LDB3, LDLRAD4, LHX4, LILRA5, LILRA6, LIMCH1, LIMS4, LIPG, LMOD3, LOC107986012, LONRF3, LPAR4, LPO, LRBA, LRCH2, LRFN2, LRIG2, LRP1B, LRR1, LRRC28, LRRC37A3, LRRC37B, LRRC55, LRRC58, LRRC69, LRRFIP1, LRRK2, LRRN4, LRRTM2, LYRM7, MAGI1, MAK, MAN2A2, MANBA, MANEA, MAP4K3, MAP4K4, MAP4K5, MAPKAP1, MARCHF6, MARVELD3, MASP1, MAVS, MBNL3, MCC, MCM8, MDGA2, MDM4, ME2, MECP2, MED13L, MED17, MED28, MEX3A, MFGE8, MGAT4A, MGAT4C, MIA2, MIB1, MICAL2, MIER3, MINAR1, MINAR2, MINDY1, MIOX, MKI67, MKNK1, MKRN2, MNMIP1, MON1B, MRPL44, MRPS12, MRTFB, MSH2, MSX1, MTA3, MTCL3, MTHFSD, MTMR2, MUC2, MXD4, MYCL, MYH11, MYL5, MYL6, MYO10, MYO3B, MYO5B, MYOZ2, MYT1L, NAA25, NAA60, NAB2, NAT10, NATD1, NEB, NEDD4L, NELFCD, NEURL1B, NEUROD1, NEUROD2, NEXN, NFATC2, NFATC3, NFIA, NHSL1, NHSL2, NICOL1, NINL, NKAIN1, NKAP, NKRF, NKX2-3, NKX6-2, NLGN1, NLRP12, NME1, NMNAT2, NOC3L, NOL8, NOP9, NPEPPS, NPHP4, NPR3, NPTN, NR1D2, NR2E3, NR3C1, NR4A3, NRAP, NRG2, NRG4, NRK, NRXN1, NSUN6, NT5E, NTN1, NTNG1, NXPE3, NYAP2, OCM, ODAD4, OGG1, OPRM1, OR4K1, ORAI2, OSBPL10, OSBPL6, OSER1, OTUD5, PABIR3, PABPN1, PACRG, PAG1, PAK3, PALM3, PAPLN, PARP12, PARVA, PATE3, PAX5, PAX7, PBRM1, PCDHA3, PCDHA9, PCF11, PCNX2, PCSK1, PDE11A, PDE4B, PDE4D, PDIA2, PDLIM5, PDXK, PHF20L1, PHYHIP, PIAS2, PIGS, PIK3R1, PIP5K1B, PITPNM3, PITRM1, PJA1, PKN3, PLA2R1, PLAG1, PLCE1, PLEKHD1, PLEKHG1, PLPBP, PLXNA1, PMS1, PNPLA7, PODN, POGZ, POU2F1, POU2F2, POU6F1, PPFIA2, PPM1H, PPM1N, PPP2R1B, PPP2R2C, PRDM2, PRELP, PRKAB2, PRKCB, PRKCE, PRKCSH, PRLHR, PRMT1, PROKR2, PRPF40B, PRPF8, PRR12, PRR36, PTPRQ, PWP2, PWWP2A, PXN, PYURF, RAB12, RAB1B, RAB3B, RAB3GAP1, RAB6B, RABGGTA, RAC1, RAD21, RAMP1, RAPGEF4, RASAL2, RASGEF1B, RASGRF1, RASGRP1, RBFOX3, RBM44, RBMS1, RBPJ, RBSN, RC3H2, RDH11, REEP1, REL, RETREG1, RFT1, RGPD4, RGS16, RHO, RHOQ, RIPPLY3, RLN1, RMDN2, RMP64, RNF112, RNF144A, RNF146, RNF152, ROR1, RORA, ROS1, RPL23, RPL35A, RPL38, RPS10-NUDT3, RPS6KC1, RREB1, RSAD1, RSAD2, RSPH4A, RUFY1, RUNX3, RUSC2, RYBP, SACS, SATB2, SCAF1, SCAF4, SCN2A, SCO1, SCUBE1, SCYL3, SEC23IP, SEMA3E, SEPTIN12, SERINC5, SERPINE1, SESTD1, SET, SETMAR, SEZ6L, SEZ6L2, SF3B3, SGSH, SH3BP2, SH3GL2, SHC3, SHF, SHISA6, SHROOM1, SHROOM3, SIGLEC14, SIGLEC15, SIRPA, SIX1, SKIDA1, SLAMF1, SLC24A1, SLC25A37, SLC2A12, SLC35A2, SLC35F6, SLC39A1, SLC43A3, SLC46A1, SLC66A1, SLC9A6, SLC9D1, SLCO5A1, SLFN13, SMC1B, SMC6, SMIM10L1, SMPD2, SMS, SNAP47, SNCAIP, SNRPD1, SNX13, SNX2, SNX22, SNX3, SOHLH1, SON, SORBS1, SORL1, SOX4, SP9, SPAG16, SPATA22, SPMIP6, SPOCD1, SPOP, SPOUT1, SPRY1, SPTBN1, SPTBN2, SRPRB, SSR1, SSTR2, SSTR3, SSUH2, SSX1, ST6GALNAC3, ST7L, STAG2, STAMBPL1, STBD1, STOML3, STX7, STXBP5L, SUGCT, SUZ12, SYNC, SYNE1, SYNPO2, SYS1, SYT13, SYTL4, TAGLN, TANC2, TAOK1, TAS2R3, TASOR2, TBC1D16, TBC1D30, TBC1D32, TBC1D4, TBCE, TCF4, TCP11L1, TENM2, TENT5A, TEP1, TESPA1, TET3, TEX26, TF, TGFBR2, TGIF1, THBS3, THEM4, THEMIS2, THOC2, THSD7B, TIGIT, TLR1, TMBIM6, TMC7, TMEM106B, TMEM141, TMEM161B, TMEM185B, TMEM200A, TMEM230, TMEM41A, TMPRSS11B, TMTC1, TNIK, TNRC18, TNRC6A, TNRC6B, TNRC6C, TPCN1, TPD52, TRAF2, TRAF5, TRANK1, TRDN, TRIM28, TRIM33, TRIM56, TRIM7, TRMT10B, TRPC1, TRPC3, TRPC5, TRPM3, TRPS1, TSHZ3, TSLP, TSNAX, TSPAN14, TSPAN15, TSPAN9, TTBK2, TTC27, TTC28, TTC31, TTLL3, TTN, TTYH3, TUT4, UBA2, UBAP1L, UBASH3B, UBE2E3, UBE2K, UBE3A, UBN2, UGCG, UNC5B, UNC93B1, UNK, UPP2, UQCRQ, USH2A, USP13, USP15, USP34, UST, VAC14, VAT1, VCL, VDR, VPS35, VSTM4, WDFY2, WDR26, WDR27, WHAMM, WIPF2, WNT7B, XIRP1, XK, XPO4, XPR1, XRN1, YIPF4, YPEL2, YTHDF3, YWHAB, ZBTB4, ZBTB47, ZC3H13, ZC3HAV1, ZCCHC7, ZDHHC15, ZDHHC2, ZDHHC21, ZDHHC24, ZFHX2, ZFHX3, ZFHX4, ZFTRAF1, ZFYVE28, ZIC5, ZKSCAN1, ZNF121, ZNF133, ZNF184, ZNF226, ZNF292, ZNF302, ZNF316, ZNF331, ZNF385D, ZNF396, ZNF407, ZNF419, ZNF430, ZNF44, ZNF454, ZNF462, ZNF483, ZNF485, ZNF518A, ZNF521, ZNF544, ZNF556, ZNF607, ZNF620, ZNF677, ZNF688, ZNF699, ZNF704, ZNF714, ZNF75D, ZNF787, ZNF814, ZNF831, ZNF875, ZSCAN25, ZSCAN31, ZZZ3

Column: 40164_2025_659_MOESM5_ESM.xlsx-Tmp_export_tabular-HGNC
Genes (985): AADACL3, AANAT, ABCA5, ABCC2, ABCD2, ABHD18, ABHD2, ABI2, ACAA2, ACAN, ACER3, ACOXL, ACP1, ACSBG2, ACTB, ACTR10, ADAM10, ADAM12, ADAM8, ADAMTS4, ADAMTSL3, ADAP2, ADGB, ADGRA2, ADGRB1, ADGRL1, ADRA1A, ADRA1D, AGBL1, AGO3, AHCTF1, AHDC1, AHI1, AKAP12, AKAP9, AKR1C1, AKR1C3, ALDH6A1, ALG1, ALG10B, ALG14, AMER3, AMZ1, ANK3, ANKFN1, ANKRD26, ANO6, ANOS1, ANTXR2, AOPEP, APAF1, APCDD1, APH1B, APOOL, AQP12A, ARB2A, ARF6, ARHGAP27, ARHGAP39, ARHGEF15, ARHGEF17, ARHGEF6, ARID3A, ARLN, ARMC8, ARMCX3, ARPP19, ARRDC1, ARSD, ARSJ, ASXL3, ATF6, ATL2, ATM, ATN1, ATP10A, ATXN7L2, ATXN7L3, AUTS2, BACH2, BAIAP2, BBS2, BCAT1, BCDIN3D, BCKDK, BCL11A, BCO1, BID, BLCAP, BLTP3B, BMP15, BNC2, BPIFB6, BPTF, BRD2, BRD4, BRINP3, BTNL2, BTNL9, C10orf67, C17orf107, C1QTNF7, C1orf56, C2CD2L, C2orf15, C8orf34, C9orf72, CABP7, CACNA1D, CACNA1H, CACNA1S, CACNB1, CACNG2, CACNG3, CADM1, CALM1, CALML4, CAMK2B, CAMKK2, CAND1, CANX, CAP1, CAPN3, CASKIN1, CASZ1, CBARP, CCDC141, CCDC18, CCDC181, CCDC25, CCDC93, CCL5, CCNA2, CCNT1, CCSER1, CD300E, CD33, CD34, CD47, CD59, CD99L2, CDH11, CDH18, CDH20, CDH26, CDH7, CDH8, CDK12, CDK5RAP2, CDKL4, CDS2, CEACAM20, CEBPD, CEBPZOS, CELF4, CELF5, CEP170, CEP350, CEP41, CFAP119, CFAP54, CFAP65, CFL2, CFLAR, CFTR, CHD1, CHL1, CHLSN, CHN2, CHRM3, CHRNE, CHST12, CIBAR1, CILP, CIMIP2A, CKAP4, CLDN14, CLEC3A, CLPTM1L, CLSPN, CMC1, CMIP, CNOT12, CNP, CNR1, CNST, CNTF, CNTNAP5, CNTRL, COL19A1, COL27A1, COL2A1, COL3A1, COL4A2, COL4A6, COL6A6, COL8A1, COL9A1, COLQ, COPS7B, CORO2A, COXFA4, CPEB1, CPED1, CPM, CPOX, CPQ, CPSF7, CREB3L2, CREBZF, CRK, CRLS1, CRTAP, CSDE1, CSMD1, CSNK1E, CSRNP2, CTC1, CTCFL, CTH, CTNNBL1, CTU1, CUZD1, CXCL14, CYFIP1, CYP27C1, CYP4F12, CYRIA, DCAF10, DCAF15, DCLK1, DCP2, DENND5B, DGKB, DHFR, DHX33, DIP2C, DIS3, DLC1, DLEC1, DLEU7, DLGAP2, DLX3, DMRTB1, DNAAF5, DNAI1, DNAI3, DNAJC13, DNASE1, DPYS, DSP, DST, DUSP10, DUSP2, DUSP4, DYDC1, DYM, DYNC2H1, E2F2, EBF1, ECH1, ECT2, EIF5A2, ELAVL3, ELAVL4, ELMOD3, ELOVL5, EMG1, EML5, EMP2, EMX2, EN1, ENPP3, ENPP4, EPB41L4A, EPB41L5, EPHA6, EPM2AIP1, EPOR, ERBB3, ERP44, EVI5, EXOC2, EXOC4, EXOSC6, EYS, F2R, FAM120A, FAM120AOS, FAM120B, FAM13A, FAM184B, FAM186A, FAM20A, FAM222A, FAM78B, FANCA, FANCM, FAT3, FBLN7, FBN1, FBXL17, FBXL18, FBXL22, FBXO33, FBXO40, FEM1A, FGF12, FHOD3, FIGNL2, FLRT2, FMNL3, FNDC9, FOLR2, FOXI2, FOXN2, FOXN3, FOXP1, FOXP2, FRMD1, FRMPD3, FRS2, FSHR, FYB2, FZD10, GABBR2, GABPB2, GABRA5, GABRB1, GALNT15, GALNT7, GAS1, GAS7, GATAD2A, GCA, GCSAM, GDF11, GID4, GJA5, GLIPR1, GLRX2, GLUL, GNAQ, GNB5, GNRH1, GOLGA3, GOLGA4, GORAB, GPM6A, GPR107, GPR158, GPR176, GPR19, GPR32, GPR37, GPR82, GPR85, GREB1L, GREM1, GREM2, GRHPR, GRID2, GRK3, GRM3, GTF2IRD1, HAAO, HAPLN1, HCFC2, HDAC9, HDX, HEATR5A, HEBP2, HECW2, HEPN1, HEXIM2, HIPK2, HIRIP3, HIVEP2, HK2, HLA-F, HLCS, HMBS, HMGB3, HMGCS1, HOMEZ, HOOK3, HOXD8, HS3ST1, HSD17B11, HSPA4L, HTR1E, HTR5A, HTRA3, HUWE1, IDI1, IFFO1, IFIT5, IFRD2, IGF1, IGF2, IGF2BP1, IGF2BP2, IGHMBP2, IKZF2, IL17REL, IL23A, IMMP2L, INHBA, INPP5F, INTS4, INTS6L, IRF1, IRF2BPL, IRS2, ISYNA1, ITGA1, ITIH6, ITPR1, ITPR3, JADE1, KAT5, KAT6B, KBTBD6, KCNC1, KCNH5, KCNJ3, KCNJ5, KCNMA1, KCNN2, KDELR2, KDM2A, KIAA0513, KIAA0930, KIAA1143, KIAA1958, KIF1A, KIF3B, KIRREL1, KLB, KLHL29, KLK1, KLRD1, KNDC1, KNL1, KPNA2, KRABD5, KRI1, KRT15, KRT75, LARP4B, LCMT2, LCN1, LDB3, LDLRAD4, LHX4, LILRA5, LILRA6, LIMCH1, LIMS4, LIPG, LMOD3, LONRF3, LPAR4, LPO, LRBA, LRCH2, LRFN2, LRIG2, LRP1B, LRR1, LRRC28, LRRC37A3, LRRC37B, LRRC55, LRRC58, LRRC69, LRRFIP1, LRRK2, LRRN4, LRRTM2, LYRM7, MAGI1, MAK, MAN2A2, MANBA, MANEA, MAP4K3, MAP4K4, MAP4K5, MAPKAP1, MARCHF6, MARVELD3, MASP1, MAVS, MBNL3, MCC, MCM8, MDGA2, MDM4, ME2, MECP2, MED13L, MED17, MED28, MEX3A, MFGE8, MGAT4A, MGAT4C, MIA2, MIB1, MIER3, MINAR1, MINAR2, MINDY1, MIOX, MKI67, MKNK1, MKRN2, MNMIP1, MON1B, MRPL44, MRPS12, MRTFB, MSH2, MSX1, MTA3, MTCL3, MTHFSD, MTMR2, MUC2, MXD4, MYCL, MYH11, MYL5, MYL6, MYO10, MYO3B, MYO5B, MYOZ2, MYT1L, NAA25, NAA60, NAB2, NAT10, NATD1, NEB, NEDD4L, NELFCD, NEURL1B, NEUROD1, NEUROD2, NEXN, NFATC2, NFATC3, NFIA, NHSL1, NHSL2, NICOL1, NINL, NKAIN1, NKAP, NKRF, NKX2-3, NKX6-2, NLGN1, NLRP12, NME1, NMNAT2, NOC3L, NOL8, NOP9, NPEPPS, NPHP4, NPR3, NPTN, NR1D2, NR2E3, NR3C1, NR4A3, NRAP, NRG2, NRG4, NRK, NRXN1, NSUN6, NT5E, NTN1, NTNG1, NXPE3, NYAP2, OCM, ODAD4, OGG1, OPRM1, OR4K1, ORAI2, OSBPL10, OSBPL6, OSER1, OTUD5, PABIR3, PABPN1, PACRG, PAG1, PAK3, PALM3, PAPLN, PARP12, PARVA, PATE3, PAX5, PAX7, PBRM1, PCDHA3, PCDHA9, PCF11, PCNX2, PCSK1, PDE11A, PDE4B, PDE4D, PDIA2, PDLIM5, PDXK, PHF20L1, PHYHIP, PIAS2, PIGS, PIK3R1, PIP5K1B, PITPNM3, PITRM1, PJA1, PKN3, PLA2R1, PLAG1, PLCE1, PLEKHD1, PLEKHG1, PLPBP, PLXNA1, PMS1, PNPLA7, PODN, POGZ, POU2F1, POU2F2, POU6F1, PPFIA2, PPM1H, PPM1N, PPP2R1B, PPP2R2C, PRDM2, PRELP, PRKAB2, PRKCB, PRKCE, PRKCSH, PRLHR, PRMT1, PROKR2, PRPF40B, PRPF8, PRR12, PRR36, PTPRQ, PWP2, PWWP2A, PXN, PYURF, RAB12, RAB1B, RAB3B, RAB3GAP1, RAB6B, RABGGTA, RAC1, RAD21, RAMP1, RAPGEF4, RASAL2, RASGEF1B, RASGRF1, RASGRP1, RBFOX3, RBM44, RBMS1, RBPJ, RBSN, RC3H2, RDH11, REEP1, REL, RETREG1, RFT1, RGPD4, RGS16, RHO, RHOQ, RIPPLY3, RLN1, RMDN2, RMP64, RNF112, RNF144A, RNF146, RNF152, ROR1, RORA, ROS1, RPL23, RPL35A, RPL38, RPS10-NUDT3, RPS6KC1, RREB1, RSAD1, RSAD2, RSPH4A, RUFY1, RUNX3, RUSC2, RYBP, SACS, SATB2, SCAF1, SCAF4, SCN2A, SCO1, SCUBE1, SCYL3, SEC23IP, SEMA3E, SEPTIN12, SERINC5, SERPINE1, SESTD1, SET, SETMAR, SEZ6L, SEZ6L2, SF3B3, SGSH, SH3BP2, SH3GL2, SHC3, SHF, SHISA6, SHROOM1, SHROOM3, SIGLEC14, SIGLEC15, SIRPA, SIX1, SKIDA1, SLAMF1, SLC24A1, SLC25A37, SLC2A12, SLC35A2, SLC35F6, SLC39A1, SLC43A3, SLC46A1, SLC66A1, SLC9A6, SLC9D1, SLCO5A1, SLFN13, SMC1B, SMC6, SMIM10L1, SMPD2, SMS, SNAP47, SNCAIP, SNRPD1, SNX13, SNX2, SNX22, SNX3, SOHLH1, SON, SORBS1, SORL1, SOX4, SP9, SPAG16, SPATA22, SPMIP6, SPOCD1, SPOP, SPOUT1, SPRY1, SPTBN1, SPTBN2, SRPRB, SSR1, SSTR2, SSTR3, SSUH2, SSX1, ST6GALNAC3, ST7L, STAG2, STAMBPL1, STBD1, STOML3, STX7, STXBP5L, SUGCT, SUZ12, SYNC, SYNE1, SYNPO2, SYS1, SYT13, SYTL4, TAGLN, TANC2, TAOK1, TAS2R3, TASOR2, TBC1D16, TBC1D30, TBC1D32, TBC1D4, TBCE, TCF4, TCP11L1, TENM2, TENT5A, TEP1, TESPA1, TET3, TEX26, TF, TGFBR2, TGIF1, THBS3, THEM4, THEMIS2, THOC2, THSD7B, TIGIT, TLR1, TMBIM6, TMC7, TMEM106B, TMEM141, TMEM161B, TMEM185B, TMEM200A, TMEM230, TMEM41A, TMPRSS11B, TMTC1, TNIK, TNRC18, TNRC6A, TNRC6B, TNRC6C, TPCN1, TPD52, TRAF2, TRAF5, TRANK1, TRDN, TRIM28, TRIM33, TRIM56, TRIM7, TRMT10B, TRPC1, TRPC3, TRPC5, TRPM3, TRPS1, TSHZ3, TSLP, TSNAX, TSPAN14, TSPAN15, TSPAN9, TTBK2, TTC27, TTC28, TTC31, TTLL3, TTN, TTYH3, TUT4, UBA2, UBAP1L, UBASH3B, UBE2E3, UBE2K, UBE3A, UBN2, UGCG, UNC5B, UNC93B1, UNK, UPP2, UQCRQ, USH2A, USP13, USP15, USP34, UST, VAC14, VAT1, VCL, VDR, VPS35, VSTM4, WDFY2, WDR26, WDR27, WHAMM, WIPF2, WNT7B, XIRP1, XK, XPO4, XPR1, XRN1, YIPF4, YPEL2, YTHDF3, YWHAB, ZBTB4, ZBTB47, ZC3H13, ZC3HAV1, ZCCHC7, ZDHHC15, ZDHHC2, ZDHHC21, ZDHHC24, ZFHX2, ZFHX3, ZFHX4, ZFTRAF1, ZFYVE28, ZIC5, ZKSCAN1, ZNF121, ZNF133, ZNF184, ZNF226, ZNF292, ZNF302, ZNF316, ZNF331, ZNF385D, ZNF396, ZNF407, ZNF419, ZNF430, ZNF44, ZNF454, ZNF462, ZNF483, ZNF485, ZNF518A, ZNF521, ZNF544, ZNF556, ZNF607, ZNF620, ZNF677, ZNF688, ZNF699, ZNF704, ZNF714, ZNF75D, ZNF787, ZNF814, ZNF831, ZNF875, ZSCAN25, ZSCAN31, ZZZ3
